Source: Rummagene, which extracts columns of genes from supplementary tables. Genes are given as human symbols even where the study used another organism, and not in the table's order.

Genes (65): ACTB ADNP ARID3A ATP5MK BACC1 BEND3 CCDC174 CDK2AP1 CHD3 CHD4 CHD5 CHD8 COXFA4 CTBP1 CTBP2 CUX1 E2F6 ECH1 ELF2 EMSY FLYWCH2 GATAD2A GATAD2B GTF2I HAT1 HCFC1 HDAC1 HDAC2 INTS10 INTS12 INTS13 INTS14 IPO8 KDM1A LIN54 LRIF1 MBD2 MBD3 MCM10 MEPCE MTA1 MTA2 MTA3 NCOA6 NR2C2 POGZ PWWP2A RBBP4 RBBP7 RCOR1 RTL9 SIN3B SSRP1 TCF20 TPX2 TSHZ3 WDR82 ZEB1 ZHX3 ZMYND8 ZNF362 ZNF384 ZNF516 ZNF536 ZNF655
Column: 41467_2019_12832_MOESM4_ESM.xlsx-Supplemental_Data_1-Unnamed_2
Caption: Following validation of the biological activity of the N-terminal and C-terminal tagged ZEB**1**  Supplementary Data 1

Genes (21): ADNP CHD3 CHD4 CHD5 CHD8 GATAD2A GATAD2B HDAC1 HDAC2 INTS13 IPO8 KDM1A MBD2 MBD3 MTA1 MTA2 MTA3 RBBP4 RBBP7 WDR82 ZEB1
Column: 41467_2019_Article_12832.nxml--Gene_Name
Caption: promoters were considered potential targets of a ZEB1/CHD4/NuRD complex, and identified a total of 7**2**  Candidate ZEB1/CHD4/NuRD targetst-testKCNK1TBC1D2MUC1C1orf210PTPN6MACC1ATG4DIFNGR1EPS8L2GADD45BDNM1FAM188AGTPBP2TERF2IPSCAF8PLLPMPC1ANKRD17UBE2Q2TBC1D2BEBI3FAM207ACHKATXNIPTTC21AGTF2IFGFR1OP2KCTD5IPMKSTXBP5MAN1A2DIAPH3SH3GL1CAB39LCENPOZDHHC14CD164L2

Genes (37): ANKRD17 ATG4D C1orf210 CAB39L CD164L2 CENPO CHKA DIAPH3 DNM1 EBI3 EPS8L2 FGFR1OP2 GADD45B GTF2I GTPBP2 IFNGR1 IPMK KCNK1 KCTD5 MACC1 MAN1A2 MINDY3 MPC1 MUC1 PLLP PTPN6 SCAF8 SH3GL1 SLX9 STXBP5 TBC1D2 TBC1D2B TERF2IP TTC21A TXNIP UBE2Q2 ZDHHC14
Column: 41467_2019_Article_12832.nxml--Gene

Paper: PMC6851102
